Paper: PMC8604986
Gene lists read by software from the paper's tables and supplementary files (Rummagene). Names were converted to human gene symbols, whatever the organism studied; row order is not kept.

Column: 41389_2021_371_MOESM1_ESM.docx-3-Primary_antibody
Caption: upregulated in CXCR2+ NE cells compared to TCF7 and TCF7L2 (Fig. 1A, Supplementary Fig. **S1A**)  Supplementary Information
Genes (7): KLK3, ENO2, TCF7L1, CXCR2, CHGA, NKX3-1, SYP
